Source: Rummagene, which extracts columns of genes from supplementary tables. Genes are given as human symbols even where the study used another organism, and not in the table's order.

Genes (9): TLR1, TLR2, TLR3, TLR4, TLR5, TLR6, TLR7, TLR8, TLR9
Column: LARY-135-3815.nxml-TABLE_1-TLR; LARY-135-3815.nxml-TABLE_2-Name

Paper: PMC12475540
